Paper: PMC12490248
Gene lists read by software from the paper's tables and supplementary files (Rummagene). Names were converted to human gene symbols, whatever the organism studied; row order is not kept.

Column: mmc1.pdf-1-Gene; mmc2.pdf-60-Gene
Genes (30): RAD51AP2, TELO2, VAV3, IRF3, DYRK1B, FXR1, TICRR, BAZ1B, PARG, MSH6, MSH3, ARID1A, DYRK3, BRCA1, ACKR3, TP53, XAB2, PLA2R1, GCNA, ERCC4, SETD1A, HDAC10, DOT1L, ATRX, ABL1, HELQ, E2F7, CHD1L, NPM1, TAOK2
